Source: Rummagene, which extracts columns of genes from supplementary tables. Genes are given as human symbols even where the study used another organism, and not in the table's order.

Genes (19): B2M, B4GALNT2, COG8, CYTH2, DYRK1A, HSP90AB1, IGDCC4, JADE3, KXD1, LDLR, PRLHR, SGMS1, SLC25A23, SLC35A1, SLC35B2, SMPDL3B, STAG2, TMEM41B, TOB1
Column: fmicb-15-1498641.nxml-TABLE_1-Main_factor

Paper: PMC11619636
